Paper: PMC10596068
Gene lists read by software from the paper's tables and supplementary files (Rummagene). Names were converted to human gene symbols, whatever the organism studied; row order is not kept.

Column: ijn-18-5943.nxml--GENE
Caption: detect CD11b, CD14, CD68, iNOS, IL-10, and CD206 to identify M0 and M2 macrophages (**Table 1**)  Primers Used in This ManuscriptCD11bCD14CD68iNOSIL-10CD206LncRNA MIR4435-2HGHNRNPA1
Genes (5): CD14 CD68 HNRNPA1 IL10 MRC1
